Paper: PMC10989779
Source: Rummagene, which extracts columns of genes from supplementary tables. Genes are given as human symbols even where the study used another organism, and not in the table's order.

Column: IMT2-2-e105-s002.xlsx-Table_S17-Unnamed_1
Genes (5): C2, C3, C4A, C5, C6
